Paper: PMC12799900
Gene lists read by software from the paper's tables and supplementary files (Rummagene). Names were converted to human gene symbols, whatever the organism studied; row order is not kept.

Column: 18_2025_5969_MOESM6_ESM.docx-0-m6A-related_enzymes_1
Genes (18): ALKBH5 FTO HNRNPC IGF2BP1 IGF2BP2 IGF2BP3 METTL14 METTL3 RBM15 RBM15B VIRMA WTAP YTHDC1 YTHDC2 YTHDF1 YTHDF2 YTHDF3 ZC3H13
